Paper: PMC10104878 (part 93 of 99)
Source: Rummagene, which extracts columns of genes from supplementary tables. Genes are given as human symbols even where the study used another organism, and not in the table's order.

Column: 41419_2023_5788_MOESM3_ESM.txt--Unnamed_1605
Caption: on five independent GBM expression datasets for all the human TFs [33] (Supplementary Table **S2**)  Supplementary Table S2
Genes (6): CYP3A5 RAB25 APOBEC1 MYB GPT CACNA1I

Column: 41419_2023_5788_MOESM3_ESM.txt--Unnamed_1606
Caption: on five independent GBM expression datasets for all the human TFs [33] (Supplementary Table **S2**)  Supplementary Table S2
Genes (7): EMILIN2 PGLYRP4 TP63 GRIN1 DNAAF1 FAM170A MED12

Column: 41419_2023_5788_MOESM3_ESM.txt--Unnamed_1607
Caption: on five independent GBM expression datasets for all the human TFs [33] (Supplementary Table **S2**)  Supplementary Table S2
Genes (7): GRIN2D RHBG DPPA5 CSF1 TMEM97 CYP2E1 DAPK2

Column: 41419_2023_5788_MOESM3_ESM.txt--Unnamed_1608
Caption: on five independent GBM expression datasets for all the human TFs [33] (Supplementary Table **S2**)  Supplementary Table S2
Genes (7): NHSL2 WDR62 PCDHA10 TSSK2 AGTR2 SLURP1 GUCA2A

Column: 41419_2023_5788_MOESM3_ESM.txt--Unnamed_1609
Caption: on five independent GBM expression datasets for all the human TFs [33] (Supplementary Table **S2**)  Supplementary Table S2
Genes (6): TRPM1 H1-1 CIITA POU2AF2 DOCK9 JPH2

Column: 41419_2023_5788_MOESM3_ESM.txt--Unnamed_1610
Caption: on five independent GBM expression datasets for all the human TFs [33] (Supplementary Table **S2**)  Supplementary Table S2
Genes (6): PTGIS HTR6 SALL4 H1-7 FETUB EMX1

Column: 41419_2023_5788_MOESM3_ESM.txt--Unnamed_1611
Caption: on five independent GBM expression datasets for all the human TFs [33] (Supplementary Table **S2**)  Supplementary Table S2
Genes (6): INTS1 ANO9 AMBP PCDH1 ADAMTSL3 STAC2

Column: 41419_2023_5788_MOESM3_ESM.txt--Unnamed_1614
Caption: on five independent GBM expression datasets for all the human TFs [33] (Supplementary Table **S2**)  Supplementary Table S2
Genes (5): ABO PTGDR ITIH6 TGM6 CACNB2

Column: 41419_2023_5788_MOESM3_ESM.txt--Unnamed_1615
Caption: on five independent GBM expression datasets for all the human TFs [33] (Supplementary Table **S2**)  Supplementary Table S2
Genes (6): PTGIR MED27 LCE1B COL6A1 OR1E1 IFNA21

Column: 41419_2023_5788_MOESM3_ESM.txt--Unnamed_1616
Caption: on five independent GBM expression datasets for all the human TFs [33] (Supplementary Table **S2**)  Supplementary Table S2
Genes (5): PLEKHG5 ZFP57 IL11 RLN2 NR2F6

Column: 41419_2023_5788_MOESM3_ESM.txt--Unnamed_1617
Caption: on five independent GBM expression datasets for all the human TFs [33] (Supplementary Table **S2**)  Supplementary Table S2
Genes (5): REXO1 ADCY9 PDX1 MOGAT3 ZNF688

Column: 41419_2023_5788_MOESM3_ESM.txt--Unnamed_1618
Caption: on five independent GBM expression datasets for all the human TFs [33] (Supplementary Table **S2**)  Supplementary Table S2
Genes (6): SNTB1 CALCB ZNF467 KCNA4 ZNF81 PTH1R

Column: 41419_2023_5788_MOESM3_ESM.txt--Unnamed_1619
Caption: on five independent GBM expression datasets for all the human TFs [33] (Supplementary Table **S2**)  Supplementary Table S2
Genes (6): MYORG KCNC3 IBA57 ITIH6 CDKN2D COL4A3

Column: 41419_2023_5788_MOESM3_ESM.txt--Unnamed_1620
Caption: on five independent GBM expression datasets for all the human TFs [33] (Supplementary Table **S2**)  Supplementary Table S2
Genes (6): KCNJ5 AQP5 DCAF4 SHISAL2A GABRA5 LRFN2

Column: 41419_2023_5788_MOESM3_ESM.txt--Unnamed_1621
Caption: on five independent GBM expression datasets for all the human TFs [33] (Supplementary Table **S2**)  Supplementary Table S2
Genes (6): CFAP100 ZNF8 CFAP92 GUK1 C16orf86 MAST2

Column: 41419_2023_5788_MOESM3_ESM.txt--Unnamed_1622
Caption: on five independent GBM expression datasets for all the human TFs [33] (Supplementary Table **S2**)  Supplementary Table S2
Genes (5): DHODH KRT32 ATP6V1D SLC6A18 ZFAT

Column: 41419_2023_5788_MOESM3_ESM.txt--Unnamed_1623
Caption: on five independent GBM expression datasets for all the human TFs [33] (Supplementary Table **S2**)  Supplementary Table S2
Genes (5): ARL4C DDX51 KLHL1 SFI1 NIPAL4

Column: 41419_2023_5788_MOESM3_ESM.txt--Unnamed_1624
Caption: on five independent GBM expression datasets for all the human TFs [33] (Supplementary Table **S2**)  Supplementary Table S2
Genes (5): ZNF324B HCN1 ABCC3 NOAZFP USP29

Column: 41419_2023_5788_MOESM3_ESM.txt--Unnamed_1627
Caption: on five independent GBM expression datasets for all the human TFs [33] (Supplementary Table **S2**)  Supplementary Table S2
Genes (6): C6orf58 SLAMF7 ANKUB1 INSRR EDRF1 DHRS7

Column: 41419_2023_5788_MOESM3_ESM.txt--Unnamed_1628
Caption: on five independent GBM expression datasets for all the human TFs [33] (Supplementary Table **S2**)  Supplementary Table S2
Genes (5): DNPH1 HMHB1 SPICE1 ZACN BUD31

Column: 41419_2023_5788_MOESM3_ESM.txt--Unnamed_1629
Caption: on five independent GBM expression datasets for all the human TFs [33] (Supplementary Table **S2**)  Supplementary Table S2
Genes (6): SYT12 ADTRP SPATA12 HMG20B L1CAM SLC4A5

Column: 41419_2023_5788_MOESM3_ESM.txt--Unnamed_1631
Caption: on five independent GBM expression datasets for all the human TFs [33] (Supplementary Table **S2**)  Supplementary Table S2
Genes (5): DOP1B NAGLU BMP8A PTPRCAP CDK13

Column: 41419_2023_5788_MOESM3_ESM.txt--Unnamed_1632
Caption: on five independent GBM expression datasets for all the human TFs [33] (Supplementary Table **S2**)  Supplementary Table S2
Genes (5): NEUROD4 DOCK9 DGCR6L ATP2B3 KLK3

Column: 41419_2023_5788_MOESM3_ESM.txt--Unnamed_1633
Caption: on five independent GBM expression datasets for all the human TFs [33] (Supplementary Table **S2**)  Supplementary Table S2
Genes (6): GNAO1 C10orf62 TSR3 NECTIN1 IL3 RPL35A

Column: 41419_2023_5788_MOESM3_ESM.txt--Unnamed_1635
Caption: on five independent GBM expression datasets for all the human TFs [33] (Supplementary Table **S2**)  Supplementary Table S2
Genes (5): EFR3B DLGAP3 TBCD AQP3 CRACDL

Column: 41419_2023_5788_MOESM3_ESM.txt--Unnamed_1636
Caption: on five independent GBM expression datasets for all the human TFs [33] (Supplementary Table **S2**)  Supplementary Table S2
Genes (6): LRRN2 INCENP PKP2 MED24 IQCF6 MYOZ1

Column: 41419_2023_5788_MOESM3_ESM.txt--Unnamed_1638
Caption: on five independent GBM expression datasets for all the human TFs [33] (Supplementary Table **S2**)  Supplementary Table S2
Genes (5): INSRR KLHL35 PRM3 GIMAP5 HACL2

Column: 41419_2023_5788_MOESM3_ESM.txt--Unnamed_1640
Caption: on five independent GBM expression datasets for all the human TFs [33] (Supplementary Table **S2**)  Supplementary Table S2
Genes (6): TSPO2 RAB3IL1 KCNA2 FOXA2 SIGLEC8 MYOD1

Column: 41419_2023_5788_MOESM3_ESM.txt--Unnamed_1641
Caption: on five independent GBM expression datasets for all the human TFs [33] (Supplementary Table **S2**)  Supplementary Table S2
Genes (5): NPHP4 RAC3 NRTN RASGRP2 OR7E24

Column: 41419_2023_5788_MOESM3_ESM.txt--Unnamed_1642
Caption: on five independent GBM expression datasets for all the human TFs [33] (Supplementary Table **S2**)  Supplementary Table S2
Genes (6): OVOL1 SAMD4A IL22RA1 DNAJB13 ZSWIM8 IKBKE

Column: 41419_2023_5788_MOESM3_ESM.txt--Unnamed_1643
Caption: on five independent GBM expression datasets for all the human TFs [33] (Supplementary Table **S2**)  Supplementary Table S2
Genes (6): P2RY11 KRT4 IL21 SNX29 ASPG ALPG

Column: 41419_2023_5788_MOESM3_ESM.txt--Unnamed_1644
Caption: on five independent GBM expression datasets for all the human TFs [33] (Supplementary Table **S2**)  Supplementary Table S2
Genes (6): CARD18 LTB4R SPDEF SAXO5 SHANK1 PYGO1

Column: 41419_2023_5788_MOESM3_ESM.txt--Unnamed_1645
Caption: on five independent GBM expression datasets for all the human TFs [33] (Supplementary Table **S2**)  Supplementary Table S2
Genes (5): IGFL1 ABCC6 SEC14L4 RAPSN ELOA2

Column: 41419_2023_5788_MOESM3_ESM.txt--Unnamed_1646
Caption: on five independent GBM expression datasets for all the human TFs [33] (Supplementary Table **S2**)  Supplementary Table S2
Genes (5): ALOXE3 ETV3 TTC12 AHSP ZSWIM9

Column: 41419_2023_5788_MOESM3_ESM.txt--Unnamed_1647
Caption: on five independent GBM expression datasets for all the human TFs [33] (Supplementary Table **S2**)  Supplementary Table S2
Genes (6): FSHB CFTR IGL PBOV1 ASB4 TEX38

Column: 41419_2023_5788_MOESM3_ESM.txt--Unnamed_1648
Caption: on five independent GBM expression datasets for all the human TFs [33] (Supplementary Table **S2**)  Supplementary Table S2
Genes (6): STUM NAV3 PKP1 ST3GAL4 NHLH2 RBMS2

Column: 41419_2023_5788_MOESM3_ESM.txt--Unnamed_1649
Caption: on five independent GBM expression datasets for all the human TFs [33] (Supplementary Table **S2**)  Supplementary Table S2
Genes (5): RBP2 KLHL35 GPR173 GPR135 KCNG1

Column: 41419_2023_5788_MOESM3_ESM.txt--Unnamed_1650
Caption: on five independent GBM expression datasets for all the human TFs [33] (Supplementary Table **S2**)  Supplementary Table S2
Genes (6): SIK2 SPATC1 SDK2 MLLT10 GPR20 RBP3

Column: 41419_2023_5788_MOESM3_ESM.txt--Unnamed_1652
Caption: on five independent GBM expression datasets for all the human TFs [33] (Supplementary Table **S2**)  Supplementary Table S2
Genes (6): REG1A SIGLEC7 THBS1 PNPLA7 MLH3 SACK1E

Column: 41419_2023_5788_MOESM3_ESM.txt--Unnamed_1653
Caption: on five independent GBM expression datasets for all the human TFs [33] (Supplementary Table **S2**)  Supplementary Table S2
Genes (5): KCNJ11 PAX8 LIME1 CD1E REG1B

Column: 41419_2023_5788_MOESM3_ESM.txt--Unnamed_1655
Caption: on five independent GBM expression datasets for all the human TFs [33] (Supplementary Table **S2**)  Supplementary Table S2
Genes (5): MAPK11 LAD1 SIGLEC15 KCNS2 RENBP

Column: 41419_2023_5788_MOESM3_ESM.txt--Unnamed_1656
Caption: on five independent GBM expression datasets for all the human TFs [33] (Supplementary Table **S2**)  Supplementary Table S2
Genes (5): RET SYT12 PCDHGA11 TCF3 KIR2DS4

Column: 41419_2023_5788_MOESM3_ESM.txt--Unnamed_1657
Caption: on five independent GBM expression datasets for all the human TFs [33] (Supplementary Table **S2**)  Supplementary Table S2
Genes (5): PHOX2A KIR3DL1 GKN1 GULP1 RFPL1

Column: 41419_2023_5788_MOESM3_ESM.txt--Unnamed_1659
Caption: on five independent GBM expression datasets for all the human TFs [33] (Supplementary Table **S2**)  Supplementary Table S2
Genes (6): MAGEC2 RHBG RHO UNC93A TM6SF2 KRT5

Column: 41419_2023_5788_MOESM3_ESM.txt--Unnamed_1661
Caption: on five independent GBM expression datasets for all the human TFs [33] (Supplementary Table **S2**)  Supplementary Table S2
Genes (6): LRTM1 TBC1D2B PARD6B ZC3H7B KRT16 SLC5A7

Column: 41419_2023_5788_MOESM3_ESM.txt--Unnamed_1662
Caption: on five independent GBM expression datasets for all the human TFs [33] (Supplementary Table **S2**)  Supplementary Table S2
Genes (5): MTCL3 DISP3 NYX SLC5A4 DOT1L

Column: 41419_2023_5788_MOESM3_ESM.txt--Unnamed_1663
Caption: on five independent GBM expression datasets for all the human TFs [33] (Supplementary Table **S2**)  Supplementary Table S2
Genes (5): GDF11 RIF1 F12 ISLR2 CYB5R5

Column: 41419_2023_5788_MOESM3_ESM.txt--Unnamed_1665
Caption: on five independent GBM expression datasets for all the human TFs [33] (Supplementary Table **S2**)  Supplementary Table S2
Genes (6): PRDM12 PRAMEF12 DNHD1 RPL10 NEBL THRA

Column: 41419_2023_5788_MOESM3_ESM.txt--Unnamed_1667
Caption: on five independent GBM expression datasets for all the human TFs [33] (Supplementary Table **S2**)  Supplementary Table S2
Genes (5): SCN10A ZNF280A BDKRB1 DRD2 KRT31

Column: 41419_2023_5788_MOESM3_ESM.txt--Unnamed_1668
Caption: on five independent GBM expression datasets for all the human TFs [33] (Supplementary Table **S2**)  Supplementary Table S2
Genes (6): DMRTA1 PDGFB S100A5 TAL1 KRT33A EEF1AKMT2

Column: 41419_2023_5788_MOESM3_ESM.txt--Unnamed_1671
Caption: on five independent GBM expression datasets for all the human TFs [33] (Supplementary Table **S2**)  Supplementary Table S2
Genes (5): LINGO3 EMX1 SLC22A23 EXOSC2 TRA

Column: 41419_2023_5788_MOESM3_ESM.txt--Unnamed_1673
Caption: on five independent GBM expression datasets for all the human TFs [33] (Supplementary Table **S2**)  Supplementary Table S2
Genes (5): LPIN3 SLC6A17 POU2F3 LRRN2 MTHFR

Column: 41419_2023_5788_MOESM3_ESM.txt--Unnamed_1675
Caption: on five independent GBM expression datasets for all the human TFs [33] (Supplementary Table **S2**)  Supplementary Table S2
Genes (6): SYNJ2 AGXT2 SCN5A KRT82 AMACR ETV2

Column: 41419_2023_5788_MOESM3_ESM.txt--Unnamed_1676
Caption: on five independent GBM expression datasets for all the human TFs [33] (Supplementary Table **S2**)  Supplementary Table S2
Genes (5): FANCA SCN10A BUB1 SLC22A2 PCARE

Column: 41419_2023_5788_MOESM3_ESM.txt--Unnamed_1677
Caption: on five independent GBM expression datasets for all the human TFs [33] (Supplementary Table **S2**)  Supplementary Table S2
Genes (5): C2orf81 EDN3 SCNN1A NEUROG2 TFF2

Column: 41419_2023_5788_MOESM3_ESM.txt--Unnamed_1679
Caption: on five independent GBM expression datasets for all the human TFs [33] (Supplementary Table **S2**)  Supplementary Table S2
Genes (5): ANKUB1 IVD CCL11 WNT3 TFAP2B

Column: 41419_2023_5788_MOESM3_ESM.txt--Unnamed_1681
Caption: on five independent GBM expression datasets for all the human TFs [33] (Supplementary Table **S2**)  Supplementary Table S2
Genes (5): ACSL6 B3GNT4 CCL19 VGLL1 PLLP

Column: 41419_2023_5788_MOESM3_ESM.txt--Unnamed_1686
Caption: on five independent GBM expression datasets for all the human TFs [33] (Supplementary Table **S2**)  Supplementary Table S2
Genes (5): SLC17A9 PRICKLE3 F12 CADM3 RASSF7

Column: 41419_2023_5788_MOESM3_ESM.txt--Unnamed_1689
Caption: on five independent GBM expression datasets for all the human TFs [33] (Supplementary Table **S2**)  Supplementary Table S2
Genes (5): POM121L2 HDAC10 SEMG2 DMRTB1 ONECUT3

Column: 41419_2023_5788_MOESM3_ESM.txt--Unnamed_1691
Caption: on five independent GBM expression datasets for all the human TFs [33] (Supplementary Table **S2**)  Supplementary Table S2
Genes (6): NBPF3 TRIM61 SPEF1 B4GALT1 PRSS22 CYP2D6

Column: 41419_2023_5788_MOESM3_ESM.txt--Unnamed_1693
Caption: on five independent GBM expression datasets for all the human TFs [33] (Supplementary Table **S2**)  Supplementary Table S2
Genes (6): CLCA2 LCK HAGHL ZNF154 CDH23 MAPK8IP3

Column: 41419_2023_5788_MOESM3_ESM.txt--Unnamed_1695
Caption: on five independent GBM expression datasets for all the human TFs [33] (Supplementary Table **S2**)  Supplementary Table S2
Genes (5): LETM1 IL38 PAH GAL3ST2 RUNX1T1

Column: 41419_2023_5788_MOESM3_ESM.txt--Unnamed_1696
Caption: on five independent GBM expression datasets for all the human TFs [33] (Supplementary Table **S2**)  Supplementary Table S2
Genes (5): LLGL1 GFRA4 IGL HES7 NPHP4

Column: 41419_2023_5788_MOESM3_ESM.txt--Unnamed_1700
Caption: on five independent GBM expression datasets for all the human TFs [33] (Supplementary Table **S2**)  Supplementary Table S2
Genes (6): PTMS MBD3L1 ARHGEF4 ACOT6 TRMT1 LMX1A

Column: 41419_2023_5788_MOESM3_ESM.txt--Unnamed_1702
Caption: on five independent GBM expression datasets for all the human TFs [33] (Supplementary Table **S2**)  Supplementary Table S2
Genes (5): RNPEPL1 CACNA1I TP53I11 KLHL31 DPEP3

Column: 41419_2023_5788_MOESM3_ESM.txt--Unnamed_1704
Caption: on five independent GBM expression datasets for all the human TFs [33] (Supplementary Table **S2**)  Supplementary Table S2
Genes (5): ZNF625 LIMD2 DES LHX5 PLCH1

Column: 41419_2023_5788_MOESM3_ESM.txt--Unnamed_1705
Caption: on five independent GBM expression datasets for all the human TFs [33] (Supplementary Table **S2**)  Supplementary Table S2
Genes (6): LTB MUC13 PRLR DERL3 STRA6 WT1

Column: 41419_2023_5788_MOESM3_ESM.txt--Unnamed_1706
Caption: on five independent GBM expression datasets for all the human TFs [33] (Supplementary Table **S2**)  Supplementary Table S2
Genes (6): SCGB3A1 RREB1 ABCG5 C10orf62 TNS1 TAF1

Column: 41419_2023_5788_MOESM3_ESM.txt--Unnamed_1710
Caption: on five independent GBM expression datasets for all the human TFs [33] (Supplementary Table **S2**)  Supplementary Table S2
Genes (5): RAB17 NIN SMCP TNFRSF8 CYB5A

Column: 41419_2023_5788_MOESM3_ESM.txt--Unnamed_1711
Caption: on five independent GBM expression datasets for all the human TFs [33] (Supplementary Table **S2**)  Supplementary Table S2
Genes (5): KLK1 MDFI IL18BP SIGLEC6 KRT84

Column: 41419_2023_5788_MOESM3_ESM.txt--Unnamed_1712
Caption: on five independent GBM expression datasets for all the human TFs [33] (Supplementary Table **S2**)  Supplementary Table S2
Genes (5): EHMT1 CD79B CFAP74 MLLT1 C15orf62

Column: 41419_2023_5788_MOESM3_ESM.txt--Unnamed_1716
Caption: on five independent GBM expression datasets for all the human TFs [33] (Supplementary Table **S2**)  Supplementary Table S2
Genes (5): MED14 SFTPB HLA-DOA CTRB2 LIME1

Column: 41419_2023_5788_MOESM3_ESM.txt--Unnamed_1720
Caption: on five independent GBM expression datasets for all the human TFs [33] (Supplementary Table **S2**)  Supplementary Table S2
Genes (5): UCP3 SYCE3 TRA LRRC52 DISC1

Column: 41419_2023_5788_MOESM3_ESM.txt--Unnamed_1735
Caption: on five independent GBM expression datasets for all the human TFs [33] (Supplementary Table **S2**)  Supplementary Table S2
Genes (5): MYO1A MYL4 SHBG BPNT1 MCF2L

Column: 41419_2023_5788_MOESM3_ESM.txt--Unnamed_1740
Caption: on five independent GBM expression datasets for all the human TFs [33] (Supplementary Table **S2**)  Supplementary Table S2
Genes (5): EPS8L2 ELL3 FDPS NRAP SDK2

Column: 41419_2023_5788_MOESM3_ESM.txt--Unnamed_1744
Caption: on five independent GBM expression datasets for all the human TFs [33] (Supplementary Table **S2**)  Supplementary Table S2
Genes (5): CYP2C8 AGXT2 OPRD1 CYBB ADAMTS7

Column: 41419_2023_5788_MOESM3_ESM.txt--Unnamed_1747
Caption: on five independent GBM expression datasets for all the human TFs [33] (Supplementary Table **S2**)  Supplementary Table S2
Genes (5): SLAMF1 HHLA2 ACVR2B OVGP1 TIAL1

Column: 41419_2023_5788_MOESM3_ESM.txt--Unnamed_1749
Caption: on five independent GBM expression datasets for all the human TFs [33] (Supplementary Table **S2**)  Supplementary Table S2
Genes (5): ADGRF1 ANTXR1 SLC5A1 P2RY11 SLC34A1

Column: 41419_2023_5788_MOESM3_ESM.txt--Unnamed_1750
Caption: on five independent GBM expression datasets for all the human TFs [33] (Supplementary Table **S2**)  Supplementary Table S2
Genes (5): SLC5A2 LRRC3 LRRC23 STAB2 SPRN

Column: 41419_2023_5788_MOESM3_ESM.txt--Unnamed_1751
Caption: on five independent GBM expression datasets for all the human TFs [33] (Supplementary Table **S2**)  Supplementary Table S2
Genes (5): SLC5A4 H2AC18 PLA2G3 DNMT3L POLL

Column: 41419_2023_5788_MOESM3_ESM.txt--Unnamed_1755
Caption: on five independent GBM expression datasets for all the human TFs [33] (Supplementary Table **S2**)  Supplementary Table S2
Genes (5): PDE7B IL18BP CELA2B SLC7A4 GPR132

Column: 41419_2023_5788_MOESM3_ESM.txt--Unnamed_1759
Caption: on five independent GBM expression datasets for all the human TFs [33] (Supplementary Table **S2**)  Supplementary Table S2
Genes (5): DEF6 RXFP3 PRRG3 SLC18A2 KCNK5

Column: 41419_2023_5788_MOESM3_ESM.txt--Unnamed_1761
Caption: on five independent GBM expression datasets for all the human TFs [33] (Supplementary Table **S2**)  Supplementary Table S2
Genes (5): LGALS13 TREML2 LRRC61 GCNT4 FGF17

Column: 41419_2023_5788_MOESM3_ESM.txt--Unnamed_1762
Caption: on five independent GBM expression datasets for all the human TFs [33] (Supplementary Table **S2**)  Supplementary Table S2
Genes (5): MCOLN3 NPFFR1 BMX CDHR5 KCNK9

Column: 41419_2023_5788_MOESM3_ESM.txt--Unnamed_1764
Caption: on five independent GBM expression datasets for all the human TFs [33] (Supplementary Table **S2**)  Supplementary Table S2
Genes (5): SPINT1 FAM90A1 RAI1 GSC2 ZMYND10

Column: 41419_2023_5788_MOESM3_ESM.txt--Unnamed_1765
Caption: on five independent GBM expression datasets for all the human TFs [33] (Supplementary Table **S2**)  Supplementary Table S2
Genes (5): ANGPT4 BOK SPP2 CFAP46 PRDM8

Column: 41419_2023_5788_MOESM3_ESM.txt--Unnamed_1766
Caption: on five independent GBM expression datasets for all the human TFs [33] (Supplementary Table **S2**)  Supplementary Table S2
Genes (5): FCF1 PDE6G ELP6 SPRR1A HRH3

Column: 41419_2023_5788_MOESM3_ESM.txt--Unnamed_1767
Caption: on five independent GBM expression datasets for all the human TFs [33] (Supplementary Table **S2**)  Supplementary Table S2
Genes (5): ELF5 PDE1B SPRR2G CHRD VPREB3

Column: 41419_2023_5788_MOESM3_ESM.txt--Unnamed_1770
Caption: on five independent GBM expression datasets for all the human TFs [33] (Supplementary Table **S2**)  Supplementary Table S2
Genes (5): SRD5A2 PLA2G3 FBXO40 WIZ PRSS50

Column: 41419_2023_5788_MOESM3_ESM.txt--Unnamed_1771
Caption: on five independent GBM expression datasets for all the human TFs [33] (Supplementary Table **S2**)  Supplementary Table S2
Genes (5): TRAPPC9 SRMS CRYBA2 PRDM5 GHRL

Column: 41419_2023_5788_MOESM3_ESM.txt--Unnamed_1774
Caption: on five independent GBM expression datasets for all the human TFs [33] (Supplementary Table **S2**)  Supplementary Table S2
Genes (5): SSX5 CLTB ADAMTS6 PIGR MUC16

Column: 41419_2023_5788_MOESM3_ESM.txt--Unnamed_1777
Caption: on five independent GBM expression datasets for all the human TFs [33] (Supplementary Table **S2**)  Supplementary Table S2
Genes (5): PLG IL17B CDKL5 MEX3D A1CF

Column: 41419_2023_5788_MOESM3_ESM.txt--Unnamed_1780
Caption: on five independent GBM expression datasets for all the human TFs [33] (Supplementary Table **S2**)  Supplementary Table S2
Genes (5): SIRT5 TAL2 TP53AIP1 A4GALT TMPRSS5

Column: 41419_2023_5788_MOESM3_ESM.txt--Unnamed_1781
Caption: on five independent GBM expression datasets for all the human TFs [33] (Supplementary Table **S2**)  Supplementary Table S2
Genes (5): TSPEAR TAT HS3ST3B1 CYP2E1 ADGRG3

Column: 41419_2023_5788_MOESM3_ESM.txt--Unnamed_1788
Caption: on five independent GBM expression datasets for all the human TFs [33] (Supplementary Table **S2**)  Supplementary Table S2
Genes (5): TRMT61A TEC SNTG2 RIPK4 CDHR2

Column: 41419_2023_5788_MOESM3_ESM.txt--Unnamed_1789
Caption: on five independent GBM expression datasets for all the human TFs [33] (Supplementary Table **S2**)  Supplementary Table S2
Genes (5): CFAP46 INTS5 TFAP2B NXPE4 PDPK1

Column: 41419_2023_5788_MOESM3_ESM.txt--Unnamed_1790
Caption: on five independent GBM expression datasets for all the human TFs [33] (Supplementary Table **S2**)  Supplementary Table S2
Genes (5): TFF1 BSPRY IL21 TSKS NPEPL1

Column: 41419_2023_5788_MOESM2_ESM.txt--GeneName
Caption: were obtained, including 36 proteins that are up-regulated by 1.2-folds or higher (Supplementary Table **S1**)  Supplementary Table S1
Genes (36): TSPAN13 UBAC2 THBS1 LOXL2 ANGPTL4 STC2 ERRFI1 RNF5 MAPK1IP1L GLG1 F3 HMOX1 DPYD HSPA6 INSIG2 COL2A1 NDRG1 CCK CA12 VLDLR KRT9 NRN1 MT3 LOX SLC2A1 FGF1 FTL FTH1 KAT8 FBN1 TAGLN SLC16A3 IGFBP3 TIMP3 CPA4 CA9

Column: 41419_2023_5788_MOESM4_ESM.txt--TF
Caption: combining the ARACNe inferred TF targets and the TF target database (ARACNe_hTFtarget_combined, Supplementary Table **S3**)  Supplementary Table S3
Genes (307): YY1 FOS GATA1 NANOG ZNF143 NFE2 TP63 NR1H3 ZNF92 XBP1 NFATC1 FOXG1 CEBPB CENPA SP4 EGR1 MNT CREM GTF2B ESR1 REST DLX4 HIVEP1 IKZF1 ATF2 ZNF250 IRF5 NKX3-1 PBX3 FLI1 SALL4 GRHL3 E2F3 MBD2 ZNF706 HEY1 TCF4 HOXB13 PBX1 VEZF1 EPAS1 SP2 RBPJ TET2 SREBF2 SIX5 AR ERG HOXB7 HOXA13 TCF21 HNF4G PAX5 MYBL2 MEF2A TAL1 ZNF281 GATA3 MAZ SP3 ZFAT ZBTB10 SNAPC4 GLIS1 ATF1 GFI1B NFIC RUNX2 GLIS3 STAT5B ELF3 HBP1 GATA6 SREBF1 HAND2 JUN IRF4 BACH1 CREB1 CLOCK ELK3 HNF4A ESRRA ZBTB17 PRDM1 CBX2 RXRA KLF1 BHLHE40 TCF12 MAFK PCGF2 RARG TBXT HOXC11 BCL11A THAP1 CTCF HNF1B ETV7 NR5A2 HOXA7 ZNF280D BARHL1 GLI2 EHF MAFG NR4A1 STAT5A MAFF MECP2 LEF1 FOXP3 SPIB HOXA9 PAX3 ZNF76 FOXP1 HSF2 NR2F2 UBP1 TCF3 CEBPZ SPI1 TBX3 LHX2 EBF1 GABPA PPARG BACH2 FOSL2 BATF FOXO4 ZNF711 BRF2 ASCL1 ZNF395 TP53 TFAP2C ZKSCAN1 SNAPC2 KLF15 HOXC6 POU2F1 SOX17 FOXO3 HOXC8 STAT2 MSX1 GATA2 TERF1 STAT3 FOXH1 DBP NFYB NKX2-1 NR2C2 KLF5 TFAP2A KLF10 FOSL1 ZNF217 ZBTB7B CEBPA MYOD1 PHF20 SNAI2 FOXA2 MEIS1 USF2 NR2F1 MYBL1 THAP11 TFE3 KLF3 NFKB2 MZF1 AHR IRF2 DLX2 JUNB ETV5 E2F8 ZNF12 NFYA IRF3 MAFB MXI1 POU2F2 BMAL1 ATF3 ZFHX3 EGR2 MITF E2F4 PDX1 RFX2 REPIN1 E2F2 TBP SETDB1 SRF KLF4 STAT4 ATF5 NKX2-5 SOX3 PAX6 MBD4 SOX2 MAX RBCK1 SP1 CEBPD ELK4 SOX10 IRF1 ISL1 TCF7L2 ELF1 ERF SMAD1 ETS2 HOXA4 ZEB1 ARNT GTF2I FOXP2 ASCL2 ZFP42 RUNX3 NFE2L2 SPDEF ZNF236 E2F1 NFAT5 ARID3A NRF1 VDR ZBTB7A RUNX1 RXRG FOXM1 TBX21 E2F6 CUX1 FOXA1 PBX2 STAT1 HIF1A JAZF1 TFDP1 RFX3 E2F7 GATA4 PITX1 HOXA1 ZBTB33 HOXA6 ETV1 TEAD4 TP73 ATOH1 RELA HMGN3 STAT6 KLF9 ETS1 SOX4 RFX5 NFYC JUND MYB NR3C1 ZFX HES1 TFAP4 ELF2 BCL6 ETV4 EMX1 HOXA5 HSF1 ZNF84 SOX9 ELK1 MYC PRDM14 HES4 MEF2C BARX2 ESR2 GRHL1 SMAD3 ZBED4 PGR HAND1 CDX2 MBD3 GMEB1 ELF5 ETV6 SMAD4 LYL1 RARA RORA HOXB4

Column: 41419_2023_5788_MOESM4_ESM.txt--Unnamed_2
Caption: combining the ARACNe inferred TF targets and the TF target database (ARACNe_hTFtarget_combined, Supplementary Table **S3**)  Supplementary Table S3
Genes (210): GADD45G SLC15A3 PER1 B3GNT8 PPM1A PARN CORO7 ALDH3A1 LTA CASP1 SEMA3F ZEB1 CCDC9 EP300 MCAM SPRY1 TBC1D10C SMARCA4 DGKA IL17RD KIF4A YOD1 MAP3K8 WASF2 SCNN1A ENTR1 CCNI NKG7 PRMT2IP DDOST FOSL2 HMGB1 TBC1D4 CLBA1 MEX3D VIM MAPK14 DPM1 ACTA2 GSTZ1 RUNX1T1 SFPQ TUBB COL1A1 SEMA4B TNFRSF1B PC TTC16 KLF9 AURKB APOA2 FKBP2 SLC6A7 HOXA3 AFF1 H3-3B NHERF4 EHD2 ALDH3B2 POGZ CHD1L CCIN CCBE1 BCAP31 XDH RERE ALDOC ATP2A3 MYO9B OVOL1 AGRP TRAF4 ERBB3 ELP3 SQSTM1 NPFF GLI1 ABCA1 ZNF324 ARHGDIB ACSM3 ZCCHC2 MYB LCP2 CUL4B PTMA CACNA1C CANX MAP3K2 EXO1 SIAH1 MAN2B1 SLC25A24 CLIC1 ICAM2 BTK PLEKHG6 GATAD2A CEBPB CDK3 GADD45B ZNF43 TBC1D17 PITX3 ZHX3 ZNF3 FNDC3B GPR108 ZNF586 ZBTB7C KIFC1 PTPN6 NR1D1 PTPRCAP RHBDL1 DLEC1 PPP1R13L RELA FNTB ECT2 OBSL1 IER2 CDT1 S100A11 TACC1 SOD2 MMRN2 B2M SOCS3 SLTM DUSP1 PTGER2 SUMO1 SAFB2 BCL6 GCN1 TNFRSF1A IL27RA EPN1 EPB42 KCTD2 FZR1 MOCOS PDCD1 PDE4D ARRB1 MAPKAPK3 GYPC DDO EZR NUP54 ATN1 APOC1 ZFP36 RIPOR1 UBE2Q1 DDX27 ITGA2 SEPHS1 CLIP1 CDC6 HOOK2 YAP1 MATR3 TMUB2 NAV1 FBXO11 HTRA2 HDAC3 THSD4 GMPPA HRC XCR1 MED12L SERPINF1 OSGIN1 CCNC KMT5B NUMB ZC3H12A ARID3B TOR1B RMND5B PTPRE ADNP PYCR1 ELF3 ITGB6 PIGC SLCO2B1 CRB1 CNOT3 HMGCS1 DNAJC4 LGALS3BP MLLT11 REV3L HES1 CBLB ABCC2 ZNF395 CDCA7L ACTG1 JPT1 SH3BP1 TBX10 ARHGAP4 F2 UBE2R2 NFIX

Column: 41419_2023_5788_MOESM4_ESM.txt--Unnamed_3
Caption: combining the ARACNe inferred TF targets and the TF target database (ARACNe_hTFtarget_combined, Supplementary Table **S3**)  Supplementary Table S3
Genes (194): ZFP36 SPRED1 ASF1B CALCOCO2 PIK3C2A EXOSC3 EIF4A1 RRM2 TM9SF4 OTUD3 RBMS1 TNFRSF12A ZKSCAN2 DGKA VPS4B MBNL1 SEC14L1 IGSF6 STK25 TLR3 ABHD14B SNTB2 MAPRE2 RBM12 CARD16 B3GNT3 BUD23 TNFRSF1A ANKRD40 TYROBP HMOX1 IGFBP7 EPS8L1 SCNN1A MED13 ZNF22 JUN PPAN PPP5C NR1D1 C1orf116 CEBPA GTF2H4 UNC45A BFSP1 CNFN PTGIR CENPA LIG3 SSR1 DHX37 YY1AP1 NUP43 CCDC121 PRELID3B VPS8 ATP5F1D ATP6AP2 SLC25A45 TNFRSF10C MGAT1 FBXL18 FNBP1 TMEM184A MYO1F SCD BYSL SEMA4A CSNK1E SIRT7 DNASE1L3 INHBE RARG CD2BP2 ANKRD17 BRD2 WAS ECE1 NAGPA SIT1 BORCS6 CCND3 STMN1 MTF1 GNAZ OXA1L PLA2G4C LMNB1 WDR26 SPEN ZBTB7B PLEKHG6 PRX NKIRAS2 MDC1 LIG1 TSNAXIP1 EFNA3 EGR3 CYTH1 ACSM3 STIP1 C14orf93 KIF22 GTPBP3 PLSCR2 UNKL SECTM1 NCAPD2 TNFSF15 RAB17 KLF11 EXO1 HOOK2 MYLK2 SERPINE1 PALMD HBEGF NKTR STX6 PRR3 TAP2 MED24 BTK HCN2 CC2D1A TRADD DGLUCY ACD CLDN4 CFLAR MEX3C CEP250 NUTF2 CETN3 TGFBI F11R FNDC3B CNBP C1RL CBARP CD82 EHMT2 TRIP10 SPTBN2 CBX7 CDC73 ZNF608 RUNX1 RAB5B SALL2 RTEL1 TULP1 ROCK2 PRKCH DDIT4 CD248 POLQ LRP5 CREB3L1 TRAF4 RAB35 P2RX1 PELP1 GRB7 CCDC85A SOCS3 SIRT4 ENC1 PER1 RAB5A MYL4 SPAG5 IL10RA SIVA1 THRAP3 ZNF3 INVS LST1 MIDN GADD45B TPX2 PLP2 SMARCA4 LDLR KLHDC7A CDC25A FKRP CSNK1D GLI3 ZFR ASAH1 B3GAT3 POGLUT3
